Gene lists read by software from the paper's tables and supplementary files (Rummagene). Names were converted to human gene symbols, whatever the organism studied; row order is not kept.

Genes (19): CYP3A5 VKORC1 CYP2B6 OPRM1 F5 CYP2C9 SLCO1B1 CYP2C19 UGT2B15 TPMT F2 CYP2D6 CYP1A2 ADRB2 IFNL3 CYP3A4 UGT1A1 DPYD CYP2C8
Column: CTS-14-1359-s004.docx-0-Gene
Caption: with implications for over 200 nonpsychotropic and psychotropic medications, including antidepressant medications (see Table **S1**)  Table S1  Click here for additional data file

Paper: PMC8301569
